Gene lists read by software from the paper's tables and supplementary files (Rummagene). Names were converted to human gene symbols, whatever the organism studied; row order is not kept.

Genes (5): C4A, C2, C6, C3, C5
Column: v1.xml-Table_4-Condition_ID

Paper: PMC13805770
